Source: Rummagene, which extracts columns of genes from supplementary tables. Genes are given as human symbols even where the study used another organism, and not in the table's order.

Genes (22): ACTA2, UCHL1, YWHAZ, ALB, SERPINC1, HSPD1, HSPB1, ANXA8L1, VIM, A1BG, HP, COX7A2L, SELENBP1, YWHAB, TTR, APOA1, ANXA3, HPX, YWHAG, FGG, PSMC4, SLC25A6
Column: ijms-24-00827.nxml--Unnamed_1
Caption: changes in the expression of 12 proteins in SAT and 15 proteins in VAT (**Table 5**)  Significance of changes in differential protein expression in T2DM versus non-T2DM individuals in VAT and SAT adiposeGeneA1BGACTA2ALBANXA3ANXA8L1APOA1ARP2COLBA1COX7A2LFGGHPHPXHSPB1HSPD1PD1SELENBP1SERPINC1SLC25A6PSMC4TTRUCHL1VIMYWHABYWHAGYWHAZ

Paper: PMC9821208
